Paper: PMC13708124
Gene lists read by software from the paper's tables and supplementary files (Rummagene). Names were converted to human gene symbols, whatever the organism studied; row order is not kept.

Column: v1.xml-Table_1-Sirtuin
Genes (7): SIRT1, SIRT2, SIRT3, SIRT4, SIRT5, SIRT6, SIRT7
